Paper: PMC12728483
Gene lists read by software from the paper's tables and supplementary files (Rummagene). Names were converted to human gene symbols, whatever the organism studied; row order is not kept.

Column: CAC2-45-1734-s001.docx-2-Target_gene
Genes (11): CCNB1 BCL2 CDK2 CDK6 CDK9 CDK4 CDK5 CDK1 CCNE1 UBC CDK7
